Paper: PMC3088877
Gene lists read by software from the paper's tables and supplementary files (Rummagene). Names were converted to human gene symbols, whatever the organism studied; row order is not kept.

Column: ijbsv07p0551.nxml--Gene_Symbol
Caption: The total RNA of Calu-3, H1**2**  The selected 18 candidate genes and primer sequence used in real-time PCRLIMK1TYRP1DDR1RUNX3GRB7SMARCC1CEACAM1CTGFNT5EMPP1GPX3SPP1ACEVIMHMGA1STAT5AID3CDKN1CGAPDH18SrRNA
Genes (19): ACE, CCN2, CDKN1C, CEACAM1, DDR1, GAPDH, GPX3, GRB7, HMGA1, ID3, LIMK1, MPP1, NT5E, RUNX3, SMARCC1, SPP1, STAT5A, TYRP1, VIM
